Paper: PMC2885007
Source: Rummagene, which extracts columns of genes from supplementary tables. Genes are given as human symbols even where the study used another organism, and not in the table's order.

Column: 2550.nxml--Gene_symbol
Caption: ****  Transcripts differentially expressed in PAMs at 1, 3, 6, 9 and 12 h p.i. following PRRSV infectionA total of 148 transcripts showed differential expression and are listed from the highest to the lowest fold change at the different time points p.i. The Affymetrix probe set IDs are reported with fold changes, gene symbols and gene description (Tsai et al., 2006)GRP58NP_077001HIVEP2IFIT1PTPRCIRG6HIF1-αDDX17WBP2C3orf4DLC1ATF2TMOD3C14orf111NP_060530RB1CC1HNRPLLLPLPLAAGPR160C3orf52ZCCHC11ATP2B1GKP3NP_689905TEBPSYNE2NXT2TNF-αIP3IFN-β1XRCC2cig5TCRAADMGBP1LOC396897USP18C10orf22SDHCZDHHC3NP_060114TCR-αIL-10SGKPLAC8IGHMMAP3K8PIK3R1NP_073596XP_846553Q6PK96TNF-αIXLMPISTAG2SORL1MOSPD1SSSCA1AP1-γ1KHLXC10orf45TP53RKC3orf10GANCMRPL22PTPN11Q96BP3Q86W74DCTN3EXOSC1CARHSP1C11orf10DF5LMESDC1DNCL1Q6NSI4C9orf28TNF-αIP8L2SNX24GRM5BTG1PSMC3RPA3NLKRYR2F8SLC16A7Q9P0T8H2AF-JRER1ANKRD10NP_077271PHF6Q5VV17HMBSC17orf37NDUFA11MAPK6MRPL2Q8NA66ADAMTS19TPP2NP_660155MKNK2SDCCAG3IFRD1GCNT2SLC7A11HIG2GABR-α3CHES1LRRC28SLC11A2ABCD3NP_067050SLC20A1COL4-α3
Genes (86): DDX17, SDHC, ATP2B1, C3orf52, CARHSP1, FCF1, TLNRD1, RYR2, MAPK6, ADM, HMBS, NXT2, MVB12B, STAG2, GK3, TUT4, USP18, GBP1, GSDMD, MIEN1, PIK3R1, NDUFA11, HNRNPLL, SORL1, LRRC28, SLC16A7, ZNRD2, GPR160, SGK1, PDIA3, ADO, MAP3K8, RPA3, FAM107B, BRK1, ADAMTS19, MPI, PLAA, SYNE2, DYNLL1, RB1CC1, DCTN3, RSAD2, WBP2, SLC11A2, PTPN11, HILPDA, EXOSC1, MRPL22, IFIT1, MED29, LPL, TMOD3, BTG1, MOSPD1, ATF2, ZDHHC3, MKNK2, PHF6, NLK, SLC7A11, DLC1, TPP2, TP53RK, F8, FOXN3, ABCD3, HIVEP2, TRA, MRPL2, IFRD1, TMEM258, ENTR1, SLC20A1, IL10, GRM5, XRCC2, PSMC3, RER1, SNX24, ANKRD10, CLDND1, GCNT2, PLAC8, GANC, PTPRC
